Paper: PMC12646413
Source: Rummagene, which extracts columns of genes from supplementary tables. Genes are given as human symbols even where the study used another organism, and not in the table's order.

Column: ppat.1013702.s009.pdf-0-Gene
Genes (112): RANBP10, CDC42, RABEP1, CEACAM21, ANAPC11, ASH1L, SLC16A4, HYCC2, DDX52, GNA15, AFF1, BICRAL, HMMR, SMARCA4, SETD2, UPF2, URI1, MAP3K14, CYTH1, WBP2, ZNF721, RSF1, RNF11, WDR82, RPTOR, GAPVD1, RBL2, EHMT1, ZNF829, HMG20A, ATG4A, BLTP1, CFL2, GOLGB1, ANKRD12, ZNF431, SPPL3, PCM1, TRAF2, SACM1L, STIM2, ZZEF1, RALGPS1, SNTB1, CHMP4B, KRABD5, SLAMF1, ST3GAL3, ACAP2, ADCY7, EIF4G3, ARHGEF18, HACD2, NRF1, STAT5B, DDX6, MTM1, CASK, RESF1, FEM1B, GTPBP8, FCHSD2, TP53BP1, HSF1, JMJD1C, SGF29, ZNF708, MBTD1, NDUFAF7, VPS13C, PREX1, NAA38, PUM1, USP47, SCLT1, DMC1, RPA2, VAV3, ARF3, ZNRF2, ISM1, POLR2A, TENM1, PATL2, UBR1, EXOC6, TSPAN5, PACS1, SMG6, FOXO3, BCAS3, ZNF169, SS18, CHP1, NLK, RPA1, VPS13B, CKAP5, SLCO3A1, KIAA0586, MYO19, TRA, ERO1A, SAE1, CSGALNACT1, EPHA4, ZNF644, PPP2R5C, ARID2, KDM2A, ARHGEF6, FANCA

Column: ppat.1013702.s009.pdf-1-LOC101928230
Genes (72): PPIL4, NSF, HNRNPLL, BRPF3, ZNF875, HORMAD2, MTOR, RGS6, STIM1, CUL9, CSNK1A1, POU2F2, QTGAL, EFEMP2, MYCBP2, KIT, DLG1, ACAP2, MGA, RABGAP1L, PUM2, CDK10, HERC1, BACH2, MAP3K14, RREB1, HIVEP3, TECR, ZNF83, SRPK1, IL6ST, MFSD11, DNAJC7, BECN1, TNRC6C, ATP2A2, MED16, CLK4, BTBD1, HSF1, ZNF449, CCNY, NIPAL3, STARD7, PRC1, ATXN10, PPP2R5C, AFG3L2, NCOR1, UBE2G1, SRGAP2, MROH1, MRTFA, ARPC2, DNAI3, REEP3, SYT1, SCYL2, MACF1, LMAN2, ARHGAP35, RSL1D1, GOLGA4, ZNF84, PAFAH1B1, LYST, VPS13D, VWA8, FBXO31, EVL, FAM149B1, FNDC3A

Column: ppat.1013702.s009.pdf-2-Upstream_LOC649620_870_267_kb_Downstream_BNIP3P6_1498_712_kb
Genes (86): IQGAP1, DHX15, DCAF1, FBXO31, LRRC2, ADD1, EEIG1, RNF38, PPP3CB, SBNO2, FNBP1, SRSF7, STK24, DHX8, BACH2, UBAP2L, PRKCQ, RNF213, ATP5F1A, RSBN1, C3AR1, RAP1B, AKAP13, PARD6B, DYRK1A, GIMAP8, NSD2, IKZF3, PACS1, CYTH1, PKN1, ZNF841, GGA3, PTPRA, STK38, SYT9, PHC2, NAA38, NPLOC4, CDK12, BCOR, TXNDC16, MICB, TC2N, FAM193A, CLPX, USP24, DLG1, RAD51B, AMBRA1, AGPAT5, TMEM79, HIVEP3, UBE4B, FKBP5, GPATCH8, THSD7A, RBM14-RBM4, ANKRD11, ZC3H4, DIAPH1, VPS8, ARK2N, ADCY9, MAML2, ACO2, USP3, FTO, RNF149, RAB14, UQCC2, DNMT1, ELP3, CCNI, GATAD2A, TBCEL, LDHAL6A, KDM7A, ELAVL3, ARIH1, PIK3R5, DCAF5, LIX1L, NPR2, IL16, NELFCD

Column: ppat.1013702.s009.pdf-3-KDM2A
Genes (107): FOXP1, DYRK1B, DIAPH2, PFDN2, NR3C1, FAM193A, VPS13C, RERE, TFDP2, SYNE2, CIRBP, PRRC2A, CD58, FUS, GIMAP8, MPHOSPH9, IPO7, SLC7A6, CLCN3, XPO5, MACF1, THRB, TBC1D2B, PPP3CB, RSRC2, ZNF264, PUM1, GLB1, RPTOR, HNRNPC, FANCA, LRRC8C, NOSIP, PPP2R5C, AKNA, RNF157, TERF2IP, PBRM1, RAB40C, ECE1, FUT8, WIPF2, FAM193B, XPO7, C16orf54, PSMD13, PTPN4, ARHGEF6, NSD1, POLR2A, PELP1, EPB41L4B, SNTB2, POLR1C, GPN1, STAT3, ERN1, SIRT3, TNRC6A, HNRNPM, ATXN7L1, ZC3H6, UCHL5, ZMYM2, MFSD11, VPS37B, PTK2B, MAP4K1, ZGPAT, AGO3, MINK1, TMEM175, COL5A3, RANBP3, PGS1, MAU2, ETV6, GATAD2A, ETS1, ARIH2, PPP6R2, SBNO1, HNRNPLL, EP300, METRNL, IGH, MSH5, CARMIL1, FKBP5, ZFP91, BBS12, PACS1, NCOA1, XPO6, RHOT1, FIP1L1, ITPR3, ARMH1, ADK, RPS6KA5, SMG6, SENP1, SBNO2, TANGO6, HDAC4, MTFMT, RAP1B

Column: ppat.1013702.s009.pdf-4-TXLNB
Genes (116): BRIP1, CASK, SETD2, UBE2G2, BAG5, VPS13C, MIER1, ERN1, MGA, RETREG3, ABCA3, ZC3H8, PANK2, MAF, POLR2E, XYLT1, KIAA0232, RFX3, ARHGEF3, ZNF257, POLD1, MED13L, PTPN1, ZFAT, CAMKMT, ASH1L, DNAAF9, HIPK1, NT5C2, IKZF3, RABEP1, GAR1, CTNNBL1, TAP2, EML4, ZNF267, GABPB2, TAF8, HECA, LIN9, MALRD1, CIRBP, CBFB, GPHRB, RSBN1L, CUX1, UXS1, GIMAP8, ETV6, RPTOR, SIMC1, FUS, HERC4, BTBD7, FOXO1, FPR1, AP2B1, CDYL2, MTMR3, FAF2, RUFY1, UBAP2L, HMCES, PTBP3, PRKDC, UBE2G1, SNAPC3, NRF1, ANKRD11, TULP4, FAM193A, FRYL, TLK1, DERL2, CTSS, KMT5A, FCHSD2, ZNF75D, MTG1, CCDC69, SERINC5, SP2, HTT, NUP214, NLRC5, CD96, RFX1, UTY, TRA, EP300, AKAP11, ZC3H3, RSPRY1, SMG6, GNAQ, MAP2K1, UBE2W, THOC2, DDX21, NCOR1, COX10, PPP3CC, NUP153, NSD1, TBCD, CTC1, PCNX1, RAPGEF1, BRD7, ARHGAP45, ABCG1, RAF1, IKZF5, ZC3H7A, CNOT6L, ETS1

Column: ppat.1013702.s009.pdf-5-VPS39
Genes (105): MACO1, CAND1, GPATCH2L, TNRC6C, ARHGAP25, PDE4D, PHC2, NACC2, NFKBIL1, ITGAL, UNK, KDM2A, PELI1, R3HDM2, GRK2, ZFY, NLRC3, CD109, PPP1R16B, NDFIP2, FOXN2, ACACA, TRAIP, LCP1, MON2, KMT2A, ZNF652, GNG7, ITGAM, PBX3, TMEM185A, B3GALT1, NF1, RNF157, ADAM17, MYLIP, MLLT3, PLCL2, TEKTIP1, ASRGL1, PIK3CD, ARHGAP35, OGDH, TAPBP, SKI, WNK1, EPS15L1, BTRC, CYLD, MRTFA, SLFN5, PACS1, PRKACA, RPA1, TRA, NETO2, STK4, CD72, CASC3, CDK12, TGFB1, VAV1, TBC1D5, TBC1D10C, ST13, STAG3, TMEM132C, MRPL42, SKAP1, DNMT1, SRSF3, ZNF473, ELMO1, ATP6V0A1, MINK1, VTA1, BIRC6, MFSD12, YWHAE, EVL, BCL2L12, CALD1, PPP2R2A, ASAP1, SKP2, PCNT, KIF2A, RDX, SPATS2, ZNF264, RORA, CDK8, POLR2A, TNPO1, CNNM2, NKTR, SMARCC2, TNRC6B, SRPK1, ADCY7, MTG1, RBM39, CYTH1, BCL2L1, SPECC1

Column: ppat.1013702.s009.pdf-6-USP24
Genes (35): SEC14L1, DENND5A, RNF157, ZBTB7B, PTPRM, KPNA3, PRRG2, STAT4, ZBED4, CREBBP, IP6K1, VARS1, WASHC3, MRTFA, HK1, ERN1, SRP68, ALG12, CCDC88C, SF1, CTDSPL2, NEK7, PDCD2L, ZNF493, RBL1, AKIRIN1, DYM, PHF12, RETREG1, TGDS, RPTOR, ZNF484, MPC2, CDC16, SPG11

Column: ppat.1013702.s012.pdf-0-Well
Genes (30): ACKR2, DIO2, C2, C6, F7, F9, C9, F3, C4A, ATP5PF, RLN2, MAB21L3, C6orf47, NDUFA2, MSH5, F2, C3, CLIC1, CENPX, UBA7, BAG6, C7, F8, C5, F10, ENPP3, CD80, GPANK1, F5, ARHGEF15

Column: ppat.1013702.s012.pdf-0-IS
Genes (33): ZFY, DENND5A, ZNF484, CD72, ADCY7, RETREG1, IP6K1, SEC14L1, CDC16, RNF157, VARS1, SKI, SKAP1, WASHC3, AKIRIN1, R3HDM2, ERN1, SF1, UNK, RORA, MPC2, RPA1, PTPRM, USP24, RBL1, TGDS, TGFB1, SPG11, PRRG2, PPP1R16B, NEK7, ZBTB7B, PELI1

Column: ppat.1013702.s013.xlsx-Fig_3E-Acute_UD; ppat.1013702.s013.xlsx-Fig_3F-Unnamed_0
Genes (309): SMARCC2, ECE1, ABCA3, SLC7A6, ATP6V0A1, DNMT1, CUX1, ABCG1, ZGPAT, THOC2, CD58, WNK1, ZNF264, RANBP3, BRIP1, UBE2G1, ADK, KIF2A, PPP3CB, MED13L, ERN1, BIRC6, HERC4, UBE2G2, KMT2A, UBE4B, ETS1, VAV1, ARHGAP25, PSMD13, TAF8, TULP4, CYTH1, ITPR3, MTMR3, RERE, RAD51B, RFX3, FUS, TBCEL, FUT8, NSD1, PLCL2, TBCD, ZNF652, CIRBP, SRPK1, DLG1, AKNA, VTA1, SKP2, MRPL42, EML4, LCP1, MGA, RUFY1, FAM193A, ANKRD11, FAF2, GNAQ, TMEM175, SIRT3, HMCES, KIAA0232, GABPB2, GIMAP8, CD109, RNF157, RBM39, HDAC4, BTBD7, MYLIP, FIP1L1, NDFIP2, PGS1, RNF149, ACACA, CTC1, SPATS2, SNTB2, BCOR, RDX, PARD6B, ZNF257, CNNM2, TAP2, GPHRB, WIPF2, FPR1, GATAD2A, MIER1, POLR2A, MAU2, PKN1, PTK2B, DCAF1, RSBN1, VPS39, MRTFA, SYNE2, TLK1, TBC1D5, PPP2R5C, ELMO1, DHX15, RABEP1, ARHGEF3, RAP1B, HIPK1, PPP2R2A, ZC3H6, RFX1, TC2N, ADAM17, PPP3CC, TERF2IP, MTFMT, HNRNPLL, TFDP2, PPP6R2, ARK2N, LIN9, RAB40C, PTBP3, MAML2, TMEM132C, KMT5A, KDM2A, FNBP1, SENP1, CASK, TBC1D10C, AGPAT5, CTSS, RSPRY1, GPN1, THSD7A, PANK2, FTO, TNRC6C, ZMYM2, NR3C1, DDX21, OGDH, BCL2L12, NLRC5, METRNL, VPS37B, TRA, BACH2, ST13, NOSIP, DCAF5, EPB41L4B, FCHSD2, CNOT6L, SLFN5, RSBN1L, FOXN2, POLD1, PHC2, MTG1, STAT3, ASAP1, SPECC1, MACO1, XPO7, NT5C2, TBC1D2B, YWHAE, ASH1L, RPTOR, XPO6, ZC3H3, PELP1, GNG7, NCOA1, CCDC69, PUM1, NAA38, IKZF5, FOXP1, HNRNPC, TNRC6A, BRD7, RPS6KA5, LRRC8C, MPHOSPH9, NUP153, AKAP11, CBFB, SBNO1, PDE4D, PBX3, CDYL2, TAPBP, XYLT1, NETO2, RBM14-RBM4, SBNO2, ADD1, TMEM185A, STK24, CASC3, TRAIP, CYLD, HNRNPM, ARHGEF6, BAG5, BTRC, UCHL5, PCNX1, NACC2, PBRM1, FAM193B, MAP4K1, AP2B1, MALRD1, SETD2, DERL2, DYRK1B, SERINC5, TNRC6B, PCNT, MINK1, IGH, AGO3, IPO7, TNPO1, C16orf54, THRB, NRF1, MFSD11, CLCN3, DIAPH2, GPATCH2L, C3AR1, ARHGAP35, CLPX, EVL, EP300, B3GALT1, ELAVL3, PIK3R5, ETV6, STK4, DNAAF9, HTT, EPS15L1, CD96, CAMKMT, RHOT1, FANCA, ARIH1, MAP2K1, SIMC1, ITGAL, ZNF75D, FOXO1, PRKDC, ATXN7L1, NF1, CAND1, MACF1, IKZF3, ARIH2, ZNF473, CDK8, MLLT3, MON2, RAPGEF1, PRKACA, UXS1, ITGAM, PTPN4, GLB1, COL5A3, NCOR1, ZC3H8, ASRGL1, SNAPC3, UBE2W, LDHAL6A, CDK12, TMEM79, VPS13C, MAF, CARMIL1, RSRC2, COX10, GAR1, CTNNBL1, UBAP2L, NKTR, RETREG3, ZC3H7A, UTY, PFDN2, SRSF3, NUP214, SMG6, RAF1, FRYL, PACS1, ZNF267, PRRC2A, PTPN1, ZFAT, TANGO6

Column: ppat.1013702.s013.xlsx-Fig_3E-Acute_UD_5; ppat.1013702.s013.xlsx-Fig_3F-Unnamed_5
Genes (72): KDM7A, SYT9, STIM1, DNMT1, CCNI, IL16, MROH1, AKAP13, NCOR1, POU2F2, VPS13D, ARPC2, GIMAP8, ARHGAP35, ACAP2, FBXO31, ELP3, ANKRD11, NIPAL3, AFG3L2, HIVEP3, BECN1, DIAPH1, NSD2, EEIG1, PRKCQ, AMBRA1, MGA, VPS8, CCNY, KIT, RAB14, USP3, PPP3CB, ZC3H4, LRRC2, IQGAP1, RNF38, DHX8, DLG1, ZNF841, CSNK1A1, ZNF83, SRSF7, NELFCD, USP24, CYTH1, LYST, ADCY9, UQCC2, ATP5F1A, TXNDC16, NPLOC4, SRGAP2, PPP2R5C, IKZF3, PACS1, EVL, GPATCH8, MFSD11, RAD51B, MTOR, NPR2, FNDC3A, STK38, GGA3, MICB, ZNF84, PTPRA, HSF1, GATAD2A, DYRK1A

Column: ppat.1013702.s013.xlsx-Fig_3E-Chronic_UD; ppat.1013702.s013.xlsx-Fig_3F-Unnamed_10
Genes (154): MYO19, SPPL3, PATL2, ARF3, RPA2, USP47, ATG4A, DDX52, TSPAN5, SS18, NLK, VPS13B, FCHSD2, ARID2, GOLGB1, FBXO31, CUL9, HMG20A, SETD2, ATXN10, CEACAM21, PPP2R5C, ST3GAL3, VAV3, ANAPC11, QTGAL, NDUFAF7, DNAJC7, EPHA4, RANBP10, TENM1, SRPK1, DNAI3, NAA38, MRTFA, STIM2, MGA, URI1, SCYL2, MTM1, RABGAP1L, VPS13C, CHMP4B, NRF1, MYCBP2, BLTP1, FANCA, BRPF3, CDK10, TRAF2, ZNF708, GAPVD1, DDX6, RREB1, ZNF644, MED16, GNA15, EXOC6, POLR2A, BICRAL, MBTD1, RSL1D1, CHP1, RESF1, PUM2, GTPBP8, SNTB1, ISM1, SAE1, HSF1, BACH2, TRA, CSGALNACT1, STARD7, ATP2A2, PACS1, HMMR, RPTOR, RGS6, TNRC6C, VWA8, IL6ST, CFL2, TP53BP1, HERC1, ZNF449, FOXO3, UPF2, BCAS3, DMC1, ZZEF1, ZNF431, ANKRD12, SACM1L, JMJD1C, HYCC2, CYTH1, HACD2, KDM2A, ARHGEF6, GOLGA4, ZNRF2, ASH1L, CDC42, SLC16A4, PAFAH1B1, EHMT1, SMG6, SGF29, TECR, STAT5B, PUM1, RALGPS1, KRABD5, BTBD1, SLCO3A1, UBR1, MACF1, ERO1A, RSF1, MAP3K14, CLK4, PPIL4, FEM1B, UBE2G1, ARHGEF18, RPA1, CKAP5, ACAP2, PCM1, HIVEP3, SLAMF1, EIF4G3, REEP3, PREX1, CASK, AFF1, RNF11, LMAN2, SCLT1, SMARCA4, FAM149B1, RBL2, RABEP1, HNRNPLL, ZNF829, ZNF721, WBP2, KIAA0586, EFEMP2, ZNF169, ADCY7, WDR82, ZNF875
